Source: Rummagene, which extracts columns of genes from supplementary tables. Genes are given as human symbols even where the study used another organism, and not in the table's order.

Genes (25): ABCA10, ABCA12, ABCA7, APOA4, APOB, APOC1, APOC2, APOE, ATG9B, CHD9, FDFT1, HMGCR, MAPK11, MFSD2A, MTTP, PCSK9, PINK1, PPARGC1A, PRKAG2, SOAT1, SQLE, SQSTM1, SRC, SREBF2, ULK1
Column: mmc1.pdf-0-Category_Gene

Genes (39): ABCA7, ABI3, ACE, ADAM10, ADAM17, ADAMTS1, APH1B, BCKDK, BIN1, CASS4, CD2AP, CLNK, CLU, COX7C, EED, EPDR1, EPHA1, FERMT2, HLA-DQA1, IL34, INPP5D, MME, MS4A4A, NCK2, PLCG2, PTK2B, RHOH, SCIMP, SLC24A4, SORL1, SORT1, SPDYE3, SPI1, SPPL2A, TREML2, TSPOAP1, UNC5CL, USP6NL, WNT3
Column: mmc1.pdf-1-Category_Gene

Genes (29): ABCA1, ANK3, APP, BLNK, CTSH, DOC2A, FOXF1, GRN, HS3ST5, ICA1, JAZF1, KLF16, LILRB2, MAF, MYO15A, PLEKHA1, PRDM7, RASGEF1C, RBCK1, SEC61G, SHARPIN, SIGLEC11, SLC2A4RG, SNX1, TMEM106B, TPCN1, TSPAN14, UMAD1, WDR81
Column: mmc1.pdf-2-TNIP1

Paper: PMC11302002
